Gene lists read by software from the paper's tables and supplementary files (Rummagene). Names were converted to human gene symbols, whatever the organism studied; row order is not kept.

Genes (950): AACS, AATF, ABCB8, ACACA, ACTG1, ACTG2, ADA, ADAM15, ADCK2, AFMID, AGO2, AIFM2, AIRIM, AK1, AKR1B10, AKR1B15, AKR1C2, AKR1C3, ALDOA, ALG3, ALYREF, AMIGO3, ANAPC7, ANKRD1, ANKRD33, ANKRD39, ANKRD52, ANLN, ANO2, ANXA2, ANXA9, AOPEP, AP1M2, AP1S3, AP3M2, AP4M1, APIP, APLN, AQP8, ARF4, ARFRP1, ARHGAP11A, ARHGAP11B, ARHGEF16, ARHGEF2, ARHGEF39, ARIH2, ARL17A, ASCC3, ASF1B, ASPM, ASRGL1, ATP6V0B, ATP6V1B1, ATP6V1C1, AUNIP, AURKA, AURKB, AVL9, AXDND1, B3GNT5, B4GALT4, BACH1, BAG2, BAIAP2L2, BAK1, BANF1, BARD1, BAZ2B, BBC3, BBLN, BCAS4, BCL7A, BIK, BIRC5, BLM, BLOC1S3, BOD1, BOLA2, BOLA2B, BOLA3, BUB1, BUB1B, BYSL, C1orf198, C21orf58, C2CD4A, C5orf34, C8orf76, CABYR, CAGE1, CALHM1, CAMSAP1, CANX, CAP2, CASQ1, CASTOR2, CAVIN4, CBX4, CCDC107, CCDC110, CCDC137, CCDC167, CCDC34, CCHCR1, CCL20, CCNA2, CCNB1, CCNB2, CCNE1, CCNF, CCT3, CCT6A, CD200, CD34, CD58, CDC20, CDC25C, CDC45, CDC6, CDCA2, CDCA3, CDCA5, CDCA8, CDH13, CDIN1, CDK1, CDK16, CDK4, CDK5R1, CDK5RAP2, CDKL3, CDKN2A, CDKN2B, CDKN2C, CDKN3, CELF5, CELSR3, CENPA, CENPE, CENPF, CENPH, CENPK, CENPL, CENPM, CENPW, CEP131, CEP250, CEP55, CEP68, CEP72, CEP83, CFL1, CHAF1B, CHEK1, CHFR, CHLSN, CHML, CIDEC, CKAP2, CKAP2L, CKAP4, CKS2, CLCN2, CLCNKB, CLDN15, CLDN7, CLN3, CLN6, CLSPN, CLVS1, CMSS1, CNBD2, COA6, COL15A1, COL16A1, COL4A1, COL9A1, COMP, COX6C, CPLX1, CPLX2, CRHR2, CRYBG2, CS, CSNK1D, CSTB, CTPS1, CTSA, CYB561A3, CYBC1, CYSTM1, DAGLA, DAP3, DAPK2, DARS2, DBF4, DBF4B, DCAF13, DCAF16, DCAF8, DCSTAMP, DDIAS, DDRGK1, DDX20, DDX39A, DDX51, DEGS1, DEPDC1, DEPDC1B, DHDH, DHX57, DIAPH3, DIPK2B, DISP2, DLAT, DLG5, DLL4, DNAAF10, DNAAF5, DNAH12, DNAH14, DNAJB11, DNAJB2, DNAJC6, DNM1L, DNMT3A, DNMT3B, DPH2, DPM2, DRAM2, DRC1, DSCC1, DSN1, DTNB, DTYMK, DUSP8, DVL3, DYNLT2B, E2F3, E2F7, E2F8, ECT2, EDARADD, EHD4, EIF3B, EIPR1, ELAPOR1, ELF3, ELFN2, ELL3, ELOVL1, EMC2, EME1, EML6, ENAH, ENO1, ENOX2, ENTPD2, ENTREP3, ERCC2, ERCC6L, ERFE, ERICH2, ERVK3-1, ESM1, EXD3, EZH2, FAAP24, FADS1, FAIM, FAM111B, FAM178B, FAM220A, FAM222A, FAM241B, FAM50A, FAM78B, FAM86B2, FANCA, FANCB, FANCI, FARSB, FBLIM1, FBXL22, FBXO6, FBXW10B, FCGBP, FDPS, FEN1, FERMT1, FHIT, FIGNL1, FKBP11, FLAD1, FLNC, FLVCR1, FOXK2, FOXM1, FOXN4, FUBP1, G6PD, GABRD, GAL3ST1, GAPDH, GAPDHS, GAREM2, GCNT3, GDAP1, GEMIN5, GINS2, GINS4, GJC1, GLMP, GLP1R, GLRX2, GLS, GMNN, GMPS, GNA12, GNAL, GNAZ, GNB1L, GNL3, GOLT1B, GPATCH4, GPR158, GPR19, GPRIN1, GPSM1, GPSM2, GPX2, GRAMD1A, GSTA4, GSTCD, GTF2IRD1, GTPBP4, GTSE1, GYG1, H1-5, H2AC11, H2AC13, H2AC15, H2AC16, H2AC17, H2AX, H3C10, H3C14, H4C14, H4C9, HABP4, HASPIN, HAUS5, HDAC11, HES6, HEY1, HGH1, HGS, HIGD1B, HILPDA, HJURP, HKDC1, HMBS, HMGA1, HMGN4, HMMR, HOXA10, HOXD4, HRAS, HSF1, HSF2BP, HSPB1, HTATIP2, HYOU1, IARS1, IBSP, IER5L, IGF2BP1, IGF2BP3, IGSF21, IGSF3, IHH, IKBKG, ILF2, INTS8, IP6K1, IPO13, IQGAP3, IRAK1, IRAK2, ISG20L2, ITGA6, JAG2, JCAD, JPT1, KCNJ11, KCNMB3, KCNN3, KCTD6, KIF14, KIF15, KIF18A, KIF18B, KIF1C, KIF20A, KIF23, KIF24, KIF2C, KIF3A, KIF4A, KIFC1, KL, KLC2, KLHDC8B, KLHL21, KLHL7, KMT5C, KNTC1, KPNA2, KRT6A, LAGE3, LAMC1, LAPTM4B, LARP6, LCN2, LDLRAD1, LHFPL2, LHX3, LHX4, LMNA, LOC728743, LOXL4, LRP11, LRRC20, LRRC69, LSM2, LSM4, LTAP1, LYPD1, LYSMD4, LYZL2, MAD1L1, MAD2L1, MAD2L2, MAFG, MANEAL, MANF, MAP2, MAP3K15, MAPKAPK2, MAPT, MATN1, MCAM, MCFD2, MCM10, MCM2, MCM3AP, MCM4, MCM7, MCM8, MCUR1, MDH2, MDK, ME1, MED27, MELK, MESP1, MESP2, METTL1, METTL6, MID1IP1, MISO1, MISP, MKI67, MLN, MMP11, MMP12, MMP16, MMS22L, MNMIP1, MPV17, MPV17L2, MRAP2, MRAS, MRPL13, MRPL9, MRPS11, MRPS17, MRTO4, MSANTD3, MSH2, MSH5, MSTO1, MSX1, MTBP, MTFP1, MTFR2, MTHFD1L, MYO1A, N4BP3, NAA20, NABP2, NARF, NAT9, NCAPD2, NCAPG, NCAPH, NDC80, NDRG1, NDUFB9, NEB, NECAB3, NECTIN1, NEDD4L, NEIL3, NEK2, NELFB, NELFE, NENF, NETO2, NEU1, NEURL3, NFKBIE, NHERF1, NHSL3, NINJ2, NMB, NME1, NOL10, NOL6, NOP2, NOP58, NPB, NPLOC4, NR2C2AP, NR6A1, NSG2, NSMCE2, NTPCR, NUAK2, NUDT1, NUDT17, NUF2, NUP37, NUP62, NUSAP1, OIP5, OLFML2A, OLFML2B, ONECUT2, OPTN, OR2B6, OR5T1, ORC1, ORC6, OTUB2, OTUD6B, PABPC3, PACSIN1, PAGE4, PAK6, PARP1, PARPBP, PBK, PCDH17, PCLAF, PDCD2L, PDCD5, PDE4C, PDE6D, PDGFA, PDGFB, PDRG1, PDSS1, PEA15, PFDN6, PFN4, PGC, PHLDA2, PHPT1, PI15, PI4KB, PIGM, PIGU, PIK3C2B, PIM1, PIP5K1A, PIR, PKMYT1, PKN1, PKN3, PLA2G1B, PLCE1, PLEKHG6, PLK1, PLK4, PLOD3, PLPPR4, PLVAP, PMFBP1, PNO1, POC1A, PODXL, POLA2, POLD1, POLQ, POLR1G, POLR2D, POLR2I, POLR2K, POLR3F, POTEM, PPARG, PPAT, PPIL1, PPOX, PPP1R2, PPP2R3B, PRC1, PRDM12, PREB, PRIM2, PRKAA2, PRKDC, PRMT3, PRPF40B, PRPSAP1, PRR11, PRRG3, PRSS1, PRSS2, PRSS3, PRXL2B, PSMB4, PSMC3IP, PSMD14, PSMD2, PSMD4, PSMD9, PSME3, PSMG3, PSPH, PSRC1, PTGES2, PTP4A3, PTPDC1, PTTG1, PTTG2, PUS7, PUSL1, PWWP2B, PYGB, QSOX2, R3HDM1, RAB10, RAB29, RAB3B, RAB40B, RAB6B, RABGEF1, RAD51, RAD51AP1, RAD54L, RALA, RALY, RAP1GAP, RAP2A, RASGRF2, RASSF3, RBFA, RBL1, RBM24, RDM1, RECQL4, RELB, RFC3, RFC4, RFX8, RGCC, RGS5, RHNO1, RIPK2, RMI2, RNF144A, RNF157, RNF187, RNFT2, RPP40, RPRD1B, RRAGD, RRM1, RRM2, RRP9, RRS1, RSPH14, RTCA, RTL8A, RUMY1, RUMY4, S100A10, S1PR2, SAC3D1, SACK1D, SAE1, SCAMP3, SCGB2A1, SCN4A, SDF2L1, SEMA3F, SEMA5B, SERF1B, SERPINI1, SF3B4, SFN, SFT2D2, SGO1, SGO2, SGSM1, SHC1, SHCBP1, SKA1, SKA3, SLC19A1, SLC1A4, SLC25A19, SLC25A3, SLC25A33, SLC25A39, SLC25A40, SLC25A43, SLC26A6, SLC2A5, SLC35E4, SLC38A12, SLC41A1, SLC41A3, SLC4A11, SLC50A1, SLC52A2, SLC5A11, SLC7A11, SMARCC1, SMG5, SMIM45, SMPD2, SMPX, SMYD2, SMYD5, SNF8, SNRPA1, SNRPB, SNRPC, SNX22, SPA17, SPACA9, SPATS2, SPC24, SPC25, SPDL1, SPINK1, SPON2, SPRING1, SPSB1, SPSB2, SQLE, SQSTM1, SRARP, SRD5A3, SRM, SRPK1, SRPRB, SRRD, SRSF12, SRXN1, SSR2, SSUH2, ST14, STC1, STC2, STIL, STIP1, STMN1, STPG1, STX1A, STX3, STXBP6, SUCO, SULT1C2, SULT2B1, SUV39H2, SYN3, SYPL1, TACC3, TAF6, TAGLN2, TAL2, TARBP1, TAS2R1, TATDN1, TBC1D31, TBCB, TBCE, TCF15, TCFL5, TCP1, TDRKH, TEDC2, TES, TESMIN, TGIF2-RAB5IF, THAP8, THBS4, THY1, TIPIN, TK1, TKT, TLCD1, TLX1, TM4SF19, TMBIM1, TMED9, TMEFF1, TMEM106C, TMEM132A, TMEM145, TMEM164, TMEM165, TMEM171, TMEM201, TMEM233, TMEM267, TMEM65, TMEM69, TMEM70, TMEM9, TMEM97, TMEM98, TNFRSF12A, TNFRSF25, TNFSF18, TOMM22, TOMM40, TOMM40L, TONSL, TOP2A, TOP6BL, TOX3, TP53BP2, TP53I3, TPD52, TPM2, TPRN, TPX2, TRAF2, TRAIP, TRIB3, TRIM16, TRIM31, TRIM45, TRIM47, TRIM54, TRIM59, TRIM68, TRIP13, TRMT6, TROAP, TSACC, TSPAN33, TTC13, TTC22, TTC39A, TTF2, TTK, TTL, TUBA1C, TUBB2A, TUBB3, TUBB4A, TUBB4B, TUBG1, TUFT1, TXN, TXNRD1, TYMS, UBE2C, UBE2M, UBE2Q1, UBE2Q2, UBE2S, UBE2T, UCK2, UGDH, UGT2B11, UHRF1, UNK, UNKL, UQCC2, USP36, UXS1, VARS1, VASH2, VAT1, VCY1B, VPS11, VPS13B, VPS45, VSX1, VWA1, WASF1, WASHC5, WDR12, WDR4, WDR62, WDR76, WHRN, WSCD2, XK, XPO5, XPOT, XTBD1, YARS1, ZBTB33, ZBTB9, ZC3H8, ZDHHC13, ZFAND2A, ZFAND3, ZFP62, ZFTRAF1, ZHX1, ZHX1-C8orf76, ZIC2, ZIC5, ZKSCAN3, ZMYND19, ZNF28, ZNF282, ZNF346, ZNF367, ZNF385C, ZNF529, ZNF544, ZNF607, ZNF675, ZNF718, ZNF852, ZSCAN2, ZSWIM5, ZWINT, ZYX
Column: 12935_2025_3716_MOESM1_ESM.xlsx-upregulated-ORF

Genes (1135): A1BG, A2M, AADAT, ABCA1, ABCA10, ABCA8, ABCA9, ABI3BP, ABTB3, ACAA1, ACACB, ACADSB, ACADVL, ACAT1, ACBD4, ACKR4, ACKR5, ACMSD, ACSM3, ADAMTS13, ADAMTS5, ADCY1, ADGRA3, ADGRB3, ADGRE1, ADGRG6, ADGRG7, ADGRL2, ADH1B, ADRA1A, ADRA1B, AGL, AGXT, AJAP1, AK9, AKAP12, AKAP13, AKAP19, AKR1D1, ALB, ALDH6A1, ALDH7A1, ALDOB, ALKAL2, ALKBH7, ALPL, AMDHD1, AMHR2, AMPD1, AMPH, AMY2B, ANGPTL1, ANGPTL3, ANGPTL6, ANKRD55, ANKS1A, ANTXR2, ANXA10, ANXA3, ANXA8, AOC3, APOA1, APOB, APOF, APOL6, APP, AQP12A, ARHGAP15, ARHGAP20, ARHGAP25, ARID3C, ARMC10, ARMC5, ARMC6, ARMH1, ARMH4, ARSD, ARSF, ART4, ASGR1, ASGR2, ASL, ASPA, ASPN, ASPRV1, ASS1, ASXL3, ATOH8, ATOSA, ATP11C, ATP13A4, ATP8B3, ATP8B4, AVPI1, AXL, B3GAT1, BACE2, BASP1, BCHE, BCKDHB, BCL2L10, BCO2, BDH2, BEND4, BHLHE22, BHMT, BIN2, BKGD, BMP10, BMP5, BMP6, BRINP1, BTBD16, BTD, C10orf143, C14orf132, C14orf180, C1QA, C1QC, C1QTNF7, C1R, C1orf162, C20orf203, C21orf91, C2CD4B, C6, C7, C8A, C8B, C9, CA13, CACNA2D1, CADM2, CALHM6, CALM1, CALML3, CAMK2B, CAMK2D, CAMK4, CAPS2, CAT, CAVIN2, CBLN2, CBR4, CBS, CCBE1, CCDC148, CCDC158, CCDC196, CCDC25, CCDC3, CCDC42, CCDC71L, CCDC90B, CCL14, CCL19, CCL21, CCL23, CCL3, CCL3L1, CCL4, CCL5, CCN5, CCNDBP1, CCPG1, CCR1, CCR5, CCT6B, CD14, CD163, CD1D, CD22, CD226, CD247, CD274, CD300A, CD302, CD36, CD3E, CD3G, CD4, CD44, CD5L, CD69, CD8A, CD96, CDADC1, CDH19, CDHR2, CDYL2, CEACAM21, CENPC, CEP295NL, CETP, CFAP251, CFD, CFHR3, CFP, CFTR, CHD9, CHRM5, CHST3, CHST4, CHST7, CILP, CKMT2, CLDN10, CLDN14, CLEC11A, CLEC1B, CLEC3B, CLEC4G, CLEC4M, CLIC6, CLRN3, CLSTN2, CLTRN, CLU, CLXN, CMKLR1, CMTM5, CMYA5, CNDP1, CNGA1, CNTN1, CNTN3, CNTN4, COL14A1, COL25A1, COL4A4, COL6A2, COL6A6, COL8A2, COLEC10, COLEC11, COX7A1, CP, CPB1, CPB2, CPEB3, CPED1, CPN1, CPO, CPXM2, CPZ, CR1, CRHBP, CRISPLD2, CRTAM, CSF1R, CSRNP1, CST7, CTBS, CTF1, CTH, CTNNA3, CTSB, CXCL12, CXCL14, CXCR6, CXXC4, CYB5D2, CYBB, CYBRD1, CYGB, CYP1A1, CYP26A1, CYP2A13, CYP2A6, CYP2A7, CYP2B6, CYP2C18, CYP2C19, CYP2C8, CYP2J2, CYP39A1, CYP4A22, CYS1, DAAM2, DACH1, DACT1, DACT3, DBH, DBT, DCAF11, DCN, DCUN1D3, DDX60L, DEPDC7, DIRAS3, DISP2, DLG2, DLGAP2, DMD, DMGDH, DNAH2, DNAH6, DNAJC12, DNAJC19, DNAJC25, DNALI1, DNASE1L3, DOCK8, DORIP1, DPEP2, DPF3, DPT, DPYSL2, DSE, DSEL, DUSP1, DYNLRB2, ECM1, ECRG4, EDNRB, EFCAB6, EFCC1, EFEMP2, EFNB3, EFS, EGR1, EHD3, EIF5, ELN, EMILIN1, ENDOD1, ENG, ENKD1, ENTREP2, EOMES, EPB41L4A, EPHA3, EPHB1, EPHX2, EPHX3, EPOR, EPSTI1, ERBB2, ERICH3, ERLIN1, ERRFI1, ESR1, ESRP2, ESRRB, ESRRG, ETFDH, ETNPPL, ETS1, EVI2B, EXOC3L4, F11, F2, F2R, F2RL2, F5, F8, F9, FAAH, FAM13A, FAM151A, FAM167B, FAM180A, FAM43B, FANCC, FAR2, FASLG, FAT4, FBLN5, FBP1, FBXO21, FCGR2B, FCGR2C, FCGR3B, FCGRT, FCN2, FCN3, FCRL6, FERMT2, FETUB, FGFR1, FGGY, FGL2, FHL1, FLRT2, FN1, FNDC11, FOLH1, FOS, FOXF1, FOXO1, FOXP2, FPR1, FREM2, FSTL1, FTCD, FUOM, FUT3, FUT8, FUZ, FXYD6, FXYD6-FXYD2, FYB2, FYN, FZD1, GABRP, GADD45B, GALC, GALNT14, GALNT16, GAS1, GATA3, GBA3, GBP5, GCDH, GCGR, GCH1, GCHFR, GCSAM, GDF2, GDNF, GGT5, GGT6, GHR, GIMAP1, GIMAP4, GIMAP5, GIMAP6, GIMAP7, GIMAP8, GIN1, GJA4, GJB3, GLP2R, GLS2, GLT1D1, GLT8D2, GLYAT, GLYATL1, GLYATL3, GLYCTK, GMFG, GMNC, GNA14, GNE, GNG2, GNMT, GNPNAT1, GNRH2, GPBAR1, GPHN, GPM6A, GPM6B, GPR18, GPR26, GPR55, GPR65, GPR68, GPR83, GPRIN2, GPSM3, GPT, GRAMD1C, GRAP, GREM1, GREM2, GRIA3, GRIK1, GRM7, GRM8, GSPT2, GSTP1, GSTT2B, GSTZ1, GTF2IRD2, GUCY1A1, GZMA, GZMH, GZMK, HAAO, HAND2, HAO2, HCLS1, HECW2, HEXIM1, HGD, HGF, HHIP, HMCN2, HMGCLL1, HMGN5, HOXB3, HOXB4, HOXB5, HPX, HS3ST3A1, HS3ST3B1, HSD17B2, HSD3B2, HSPB2, ID1, ID2, IDO2, IER2, IFI44, IFT43, IFT88, IGF1, IGFALS, IGFBP3, IGFBP5, IGFBP6, IGLL1, IGLL5, IKZF1, IKZF3, IL13RA2, IL16, IL18, IL18R1, IL18RAP, IL1RAP, IL33, IL6ST, INPP5B, INS-IGF2, INSYN2A, INTS6, IRF8, ISLR, ITGA9, ITGAD, ITGB8, ITGBL1, ITIH2, ITLN1, IZUMO4, JCHAIN, KAZN, KBTBD11, KCNA3, KCNH7, KCNJ15, KCNK17, KCNK5, KCNMB4, KCNN2, KDM8, KIAA0408, KIF13B, KIF19, KIF1A, KIF26A, KIR3DL2, KLF12, KLF8, KLHL2, KLK11, KLKB1, KLRB1, KLRC3, KLRC4, KLRD1, KLRF1, KLRG1, KLRK1, KMO, KPLCE, KRT27, KRT7, L2HGDH, LAG3, LCA5, LCAT, LCK, LDB2, LEFTY1, LEFTY2, LGI1, LGR6, LHPP, LHX2, LIFR, LILRA2, LILRA5, LILRB1, LILRB4, LILRB5, LIME1, LIPJ, LMF1, LPA, LPAR1, LRAT, LRCOL1, LRRC17, LRRC4C, LRRC55, LRRC70, LRRK2, LRRN3, LST1, LTB4R2, LTBP4, LUM, LURAP1L, LY86, LY9, LYVE1, LZTFL1, MAD1L1, MAL, MAN1C1, MAP2K1, MARCO, MASP1, MAT1A, MATK, MCC, MDN1, MEGF10, MEI1, MFAP4, MFNG, MFSD2A, MICU3, MLYCD, MMP2, MMP7, MMRN1, MMUT, MOGAT1, MOGAT2, MPEG1, MPND, MRC1, MRC2, MRGPRF, MRO, MRPL54, MS4A6A, MS4A6E, MS4A7, MSRA, MT1B, MT1E, MT1F, MT1G, MT1H, MT1HL1, MT1M, MT1X, MT2A, MTHFD2L, MTMR9, MTUS2, MUC6, MXRA5, MXRA8, MYCT1, MYEOV, MYO10, MYO1B, MYO1F, MYO9A, MYOM2, MYOT, MYZAP, MZB1, N4BP2L1, NAAA, NALCN, NAP1L3, NAT1, NAT2, NCAM1, NCF1, NCOR1, NDRG2, NDRG4, NDST3, NDUFC1, NEURL1B, NEXN, NFAM1, NFIA, NGFR, NHERF2, NHLRC2, NHLRC4, NIM1K, NIPAL1, NKG7, NLRC3, NLRC4, NLRP14, NME5, NMRK1, NNMT, NOCT, NOL4, NOXO1, NPR1, NPY1R, NPY5R, NR0B2, NRN1, NRP2, NSUN6, NT5DC1, NT5E, NTF3, NTHL1, NTN4, NTRK3, NUDT10, NXN, OAT, OIT3, OLFM1, OLFML3, OPN1LW, OSBPL11, OXCT2, OXER1, P2RY12, P3H2, PAIP2B, PALM2AKAP2, PAMR1, PAOX, PARVA, PBX1, PCDH18, PCDH9, PCNX1, PCOLCE, PDCD1LG2, PDE1A, PDE2A, PDE4DIP, PDE7B, PDGFRA, PDK4, PDLIM5, PDZRN4, PELI2, PEMT, PER1, PEX11G, PFKFB3, PGA5, PGLYRP2, PGM5, PGR, PHACTR3, PHGDH, PI16, PIK3R1, PITPNM3, PJVK, PKHD1, PKP3, PLA2G4A, PLA2G5, PLAC8, PLAT, PLCG2, PLD1, PLEKHA4, PLG, PLGLB1, PLGLB2, PLP1, PLPP3, PLPP4, PLSCR4, PLXNA4, PMP2, PNMA2, PODN, POLR2E, PON3, POU2AF1, PPARGC1A, PPP1R3B, PRAM1, PRAMEF14, PRDM1, PRELP, PRF1, PRG4, PRICKLE1, PRIMA1, PRKAR2B, PRKCB, PRKG1, PRODH, PROM1, PROM2, PROS1, PROZ, PRRT1, PRUNE2, PSAT1, PSD3, PSD4, PSMA5, PTGDR, PTGER2, PTGIR, PTGIS, PTH1R, PTK2B, PTPN22, PTPRB, PTPRC, PTPRD, PTPRN2, PTPRS, PVALB, PXDN, PYHIN1, RAB25, RAMP3, RANBP3L, RARB, RASAL3, RASGEF1B, RASGRP2, RBL2, RBMS3, RCAN1, RCBTB2, RCL1, RCSD1, RDH12, RDH16, RDH5, RELT, REPS1, RERGL, RET, RETREG1, RFPL4A, RFPL4AL1, RGL1, RGL4, RGN, RGS18, RHOB, RHOH, RIC3, RIDA, RIPOR3, RNASE4, RND3, RNF112, RNF150, RNF152, RNF180, ROBO4, ROPN1L, RORA, RPS6KA6, RSAD2, RSPH10B, RSPO1, RSPO3, RTL5, RUNX1T1, RXFP1, S1PR4, S1PR5, SAMD11, SAMD3, SARAF, SAT1, SAT2, SC5D, SCARA5, SCD5, SCGB3A2, SCIMP, SCN7A, SCN9A, SCRG1, SCTR, SDCCAG8, SDS, SEC23IP, SEC31B, SEC62, SELE, SELENOP, SELL, SEMA5A, SEMA6D, SEPSECS, SERHL2, SERPINA10, SERPINA11, SERPINA3, SERPINA4, SERPINA5, SERPINF2, SESN3, SEZ6L2, SFRP1, SFRP5, SGCA, SH2D1A, SH2D1B, SH3YL1, SHBG, SHD, SHFL, SHISAL1, SIDT1, SIGLEC1, SIGLEC5, SIGLEC7, SKAP1, SLA, SLAMF7, SLC10A1, SLC14A1, SLC16A2, SLC16A4, SLC17A7, SLC18A2, SLC19A2, SLC19A3, SLC22A10, SLC24A3, SLC25A15, SLC25A25, SLC25A27, SLC25A4, SLC27A5, SLC30A3, SLC37A4, SLC38A2, SLC39A2, SLC49A3, SLC4A10, SLC4A2, SLC52A1, SLC5A3, SLC6A16, SLC7A2, SLC7A4, SLC7A8, SLC8A1, SLC9A7, SLC9A9, SLCO4C1, SLF2, SLFN13, SLIT1, SLITRK3, SLITRK6, SMAD6, SMAD9, SMCO3, SMIM24, SMOC1, SMPD3, SNAI3, SNCA, SNX2, SOCS2, SORBS2, SORL1, SOX10, SOX15, SPART, SPATA12, SPATA31A7, SPATA6L, SPATA9, SPNS2, SPOCK3, SPP2, SPRED1, SPRY2, SRD5A1, SRD5A2, SRPK3, SRPX, SRSF8, SSC5D, ST3GAL6, ST6GAL2, STAB1, STAB2, STEAP3, STEAP4, STING1, STK4, SUCNR1, SULF2, SUN2, SVEP1, SYNE1, SYNPO2, SYT1, SYT9, SYTL2, SYTL3, SYTL5, TACSTD2, TANGO6, TAPT1, TARP, TAS2R60, TAT, TBC1D10C, TBC1D5, TBX21, TBXA2R, TCEAL2, TCEAL6, TCEAL7, TCF21, TCIM, TDO2, TDRD1, TDRD9, TEK, TESK2, TF, TGFBR3, THBD, THEMIS, THEMIS2, THOP1, TIAM1, TIMD4, TIPE2, TLCD4, TLCD4-RWDD3, TLE4, TLR4, TM2D2, TMC6, TMEM121, TMEM125, TMEM132C, TMEM132E, TMEM178A, TMEM204, TMEM220, TMEM254, TMEM256, TMEM26, TMEM45A, TMEM47, TMEM71, TMIGD3, TNFRSF17, TNFSF12, TNFSF12-TNFSF13, TNFSF13B, TNN, TNXB, TOB2, TPPP2, TPT1, TRABD2B, TRANK1, TRIM22, TRIOBP, TRPC6, TSC22D3, TSLP, TSNAXIP1, TSPAN11, TSPAN12, TSPAN32, TSPAN7, TSPOAP1, TSPYL5, TTC36, TTC38, TTC39B, TTN, TTYH1, TUBE1, TXK, TXNIP, UNC5C, UROC1, USH2A, USP15, USP43, UST, VIPR1, VIPR2, VSIG2, VSIG4, VTCN1, VWA3A, WBP1L, WDFY4, WDHD1, WDR17, WDR72, WDR86, WFDC1, WNT10B, WNT2, XDH, ZAP70, ZBP1, ZBTB20, ZC3H6, ZCCHC24, ZEB2, ZFAND5, ZFP1, ZFPM1, ZFPM2, ZG16, ZGPAT, ZNF132, ZNF160, ZNF287, ZNF334, ZNF385B, ZNF462, ZNF511, ZNF540, ZNF596, ZNF831, ZRANB1
Column: 12935_2025_3716_MOESM1_ESM.xlsx-downregulated-ORF

Paper: PMC11908049
